Paper: PMC13676905
Gene lists read by software from the paper's tables and supplementary files (Rummagene). Names were converted to human gene symbols, whatever the organism studied; row order is not kept.

Column: v1.xml-Table_2-Protein; mmc1.docx-3-Protein; mmc1.docx-5-Unnamed_0; mmc1.docx-7-Protein
Genes (6): ANPEP, CHI3L1, CTSD, IL1R2, SELE, TRRAP

Column: mmc1.docx-1-Protein
Genes (73): ALCAM, ANPEP, AXL, AZU1, CASP3, CCL15, CCL16, CCL2, CCL22, CCL24, CD163, CD93, CDH5, CHI3L1, CHIT1, CNTN1, COL1A1, CPA1, CPB1, CSTB, CTSD, CTSZ, CXCL16, DLK1, EGFR, EPHB4, FABP4, FAS, GDF15, GRN, HSPG2, ICAM2, IGFBP1, IGFBP7, IL17RA, IL1R1, IL1R2, IL6R, ITGB2, KLK6, LTBR, MB, MEPE, MMP2, MMP3, MMP9, MPO, PCSK9, PECAM1, PGLYRP1, PI3, PLAUR, PON3, PRTN3, RARRES2, RETN, SCGB3A2, SELE, SELP, SFTPD, SPON1, SPP1, TFF3, TFPI, TIMP4, TNFRSF10C, TNFRSF11B, TNFRSF14, TNFRSF1A, TNFRSF1B, TNFSF13B, TREML2, TRRAP

Column: mmc1.docx-2-Protein
Genes (8): ANPEP, CD163, CHI3L1, CTSD, IL1R2, MMP9, SELE, TRRAP

Column: mmc1.docx-9-Unnamed_0
Genes (5): ANPEP, CHI3L1, CTSD, IL1R2, SELE
